Paper: PMC8247373
Gene lists read by software from the paper's tables and supplementary files (Rummagene). Names were converted to human gene symbols, whatever the organism studied; row order is not kept.

Column: jcav12p4819.nxml--Vacuolar_ATPase_given_name
Caption: quantitative real-time-PCR assays were synthesized by GENWIZ Corporation. Primers sequences are shown in Table **1**  Primer sequencesATP6V0A4ATP6V1B2ATP6V0D1ATP6V0E1ATP6V1G1ATP5JATP6V1E1ATP6V0A2ATP6V0BATP6VIDβ-Actin
Genes (9): ATP6V0A4, ATP6V1B2, ATP6V0D1, ATP6V1E1, ATP6V0A2, ATP6V1G1, ATP6V0B, ATP6V0E1, ATP5PF
